Paper: PMC11134744
Source: Rummagene, which extracts columns of genes from supplementary tables. Genes are given as human symbols even where the study used another organism, and not in the table's order.

Column: 12974_2024_Article_3137.nxml-Table_1-ID
Genes (15): ANGPT1, ANGPT2, CLDN1, DRD1, DRD2, MAOA, MAOB, MPO, NOS3, NOX1, OCLN, RPL32, SLC6A3, SOD3, VEGFA
